Paper: PMC13796857
Gene lists read by software from the paper's tables and supplementary files (Rummagene). Names were converted to human gene symbols, whatever the organism studied; row order is not kept.

Column: 41419_2026_9211_MOESM14_ESM.xlsx-Sheet1-MRGs
Genes (210): ABCE1, AMBRA1, ARFIP2, ATAD3A, ATF4, ATG12, ATG13, ATG14, ATG2A, ATG2B, ATG3, ATG4A, ATG4B, ATG4C, ATG4D, ATG5, ATG7, ATG9A, ATG9B, ATP13A2, ATP1B1, ATP5IF1, BCAS3, BCL2L1, BCL2L13, BECN1, BNIP3, BNIP3L, CALCOCO2, CAMKK2, CANX, CDC37, CERS1, CHCHD3, CHUK, CISD1, CISD2, CLEC16A, CNOT4, CSNK2A1, CSNK2A2, CSNK2B, CTSK, CTTN, DELE1, DNM1L, EIF2AK1, EIF2AK3, EIF2S1, FANCC, FASN, FBXL4, FBXO7, FBXW7, FIS1, FKBP8, FOXO3, FUNDC1, FUNDC2, FZD5, GABARAP, GABARAPL1, GABARAPL2, GBA1, GPX4, GSK3A, HAX1, HDAC6, HIF1A, HK2, HRAS, HSP90AA1, HSP90AB1, HSPA8, HSPA9, HSPD1, HTRA2, HTT, HUWE1, IMMT, IRGM, JUN, KRAS, LRBA, LRPPRC, LRRK2, MAP1LC3A, MAP1LC3B, MAP1LC3B2, MAP1LC3C, MAP2K1, MAP2K2, MAPK14, MAPK8, MARCHF5, MARK2, MDH1, MFF, MFN1, MFN2, MITF, MON1A, MRAS, MTARC2, MTERF3, MTX1, MTX2, MUL1, NBR1, NIPSNAP1, NIPSNAP2, NLRP3, NOD2, NRAS, OGT, OPA1, OPTN, PARK7, PARL, PDK1, PEDS1-UBE2V1, PELO, PGAM5, PHAF1, PHB1, PHB2, PI4KB, PINK1, PPTC7, PRKAA1, PRKN, PTGS2, PTRH2, RAB7A, RAB7B, RB1CC1, RELA, RETREG1, RHOT1, RHOT2, RIMOC1, RNF41, RPS27A, RRAS, RRAS2, SAMM50, SESN2, SIRT1, SIRT3, SLC25A4, SLC25A46, SLC25A5, SNCA, SNX30, SNX7, SP1, SPATA18, SPATA33, SQSTM1, SRC, SREBF1, SREBF2, STK4, STUB1, TAFAZZIN, TBK1, TDRKH, TFE3, TIGAR, TOMM20, TOMM22, TOMM40, TOMM5, TOMM6, TOMM7, TOMM70, TP53, TRAP1, TRIM27, TSC2, TSPO, TUBB, TUFM, UBA52, UBB, UBC, UBE2A, UBE2D2, UBE2D3, UBE2L3, UBE2N, UBE2V1, ULK1, ULK2, USP15, USP30, USP35, USP36, USP8, VCP, VDAC1, VDAC2, VDAC3, VPS13C, VPS13D, WDR26, WDR45, WDR45B, WIPI1, WIPI2
